Gene lists read by software from the paper's tables and supplementary files (Rummagene). Names were converted to human gene symbols, whatever the organism studied; row order is not kept.

Genes (10): ATN1, EN1, FOXJ2, GATA6, HOXA5, HOXB6, IGFBP2, IL6, SOX9, ZFPM2
Column: pone.0108853.s007.xlsx-Sheet1-Unnamed_0
Caption: CA expression levels of 10 significantly dysregulated genes, 5 up- and 5 down-regulated genes (**Table S6**)  PKS-control difference of 10 differentially expressed genes selected by Microarray data analysis confirmed by ddPCR. (XLSX)  Click here for additional data file

Genes (162): ACVR2A, ALDH1B1, ALDH6A1, ALDOC, APBB1IP, APBB2, ARHGEF4, ARL15, ARSA, B3GALT4, BAG2, BAG4, C1orf54, CAP2, CCDC80, CDH10, CLEC11A, CSRP2, DEPTOR, DOK4, DUSP23, EMILIN1, ERCC6, ERMP1, FARP1, FBN2, FBXO6, FGF9, FNIP2, FZD2, FZD4, GALNT10, GASK1B, GATA6, GDPD5, GLS, GMPR, GNAI1, GRIN2D, GSTM4, GUCY1B1, HACD1, HEG1, HLX, HOXA1, HOXA11, HOXA13, HOXA5, HS3ST3A1, HSD17B1, HSPA12A, HSPA2, HTRA4, HYCC1, IDH2, IFI44L, IFIT1, IFIT2, IGFBP5, IL6, ITGA4, IVNS1ABP, KCNK6, KCNQ5, KLHDC9, LAMA4, LDAF1, LEPR, LHPP, LHX9, LITAF, LXN, MACROD2, MAMLD1, MANBA, MECOM, MEIS2, MEIS3, MET, MGARP, MOSPD2, MOXD1, MT1F, MTARC2, NALF1, NET1, NHLRC3, NLGN1, NPR3, NUAK2, ODAD2, OMA1, OXTR, P2RX5, P3H2, PC, PCED1B, PDE1A, PGM1, PIGZ, PLA2G10, PLAAT3, PLCB1, PLCE1, PLEKHA2, PLPP4, PODNL1, POLD4, PPP1R36, PPP1R3C, PSMA5, PTGR1, PTN, PTPRF, PYGL, RAB3B, RASSF5, RBPMS, RHOJ, RIPK3, RSPO3, RTN2, SCRN1, SERHL2, SERINC2, SERPINB9, SH3PXD2A, SHC1, SIGIRR, SKP2, SLC1A1, SLC25A37, SLC35D1, SLC8A1, SOX9, SPAG4, SPOCK1, SRPK3, ST6GALNAC5, SULF1, SYNPO2, SYPL2, TCF21, TFAP2A, TGM2, THSD4, THUMPD2, TMEM178A, TNIK, TNS3, TOB2, TOR4A, TTC3, USP53, VAT1L, VCAN, VLDLR, WDR18, WNK4, WNT2B, ZFPM2, ZNF365
Column: pone.0108853.s003.xls-Sheet1-Symbol
Caption: were up- and 174 genes down regulated in probands with PKS (Table S1 and **S2**)  List of down-regulated genes in patients with PKS. (XLS)  Click here for additional data file

Genes (170): ABCB4, AEBP2, ALDH1A3, AMD1, AMN1, ANK2, APOD, ARSG, ASPN, ATN1, ATOH8, B3GALNT1, BCL11A, BMP2K, C2CD5, CCBE1, CCDC77, CCDC91, CCL26, CCND2, CEP15, CLEC12A, CLEC2B, CMAS, CMKLR2, CNIH3, COL15A1, COL21A1, COPS7A, CORIN, COX20, CPA3, CPE, CREBL2, CYP26B1, CYP4V2, DDX39A, DDX43, DDX47, DENND2A, DERA, DNAJC15, DNM1L, DOK5, DRC8, EMG1, EMP1, EN1, EPAS1, EPS8, ETFRF1, ETNK1, ETS2, F2R, F2RL2, FAIM, FERRY3, FGFR1OP2, FIRRM, FKBP4, FOXJ2, FZD1, GBP5, GCA, GIMAP2, GOLT1B, GOT1, H2AZ2, HCK, HERC6, HNRNPL, HOXB2, HOXB3, HOXB5, HOXB6, HOXB7, HOXC4, HOXC8, IGFBP2, ING4, INTS13, ITFG2, KCNMA1, KLHL42, LDHB, LIG1, LRP4, LRP6, LRRFIP1, LYPD6, LYPD6B, MAF, MAGOHB, MAML3, MAN1A1, MANSC1, MASTL, MCM7, MED21, MEF2A, MEF2C, MEOX2, MRPL51, MRPS35, MYLIP, NBL1, NCAPD2, NDNF, NDP, NDUFA9, NECAP1, NOP2, NTRK2, PA2G4, PARP11, PCNA, PHB2, PIGW, PLXNC1, PM20D2, POPDC2, PPFIBP1, PREX1, PRXL2A, RAD51AP1, RASSF8, RBM3, RBPJ, RECQL, RETREG1, RHNO1, RIMKLB, ROBO2, RP2, RPL27A, RPL39L, RRP15, SELENOP, SERPINB2, SESN3, SFR1, SH2B3, SH3KBP1, SIPA1L2, SMOC2, SPAG1, SRSF3, ST8SIA1, SVIL, SYNDIG1, TAPBPL, TIAM2, TIGAR, TIPIN, TLR3, TM7SF3, TMEM100, TMEM176B, TPRKB, TSPAN18, TULP3, UFD1, USP5, WBP11, YARS2, YBX3, ZDHHC2, ZEB2, ZNF664, ZWILCH
Column: pone.0108853.s002.xls-Sheet1-symbol
Caption: groups, 180 genes were up- and 174 genes down regulated in probands with PKS (**Table S1**)  Genes identified as being up-regulated in patients with PKS. (XLS)  Click here for additional data file

Paper: PMC4199614
